Paper: PMC6143899 (part 3 of 3)
Source: Rummagene, which extracts columns of genes from supplementary tables. Genes are given as human symbols even where the study used another organism, and not in the table's order.

Column: NIHMS967174-supplement-5.csv--Dep_Gene
Caption: of paralog test pairs at q < 0.05, of which 7 pairs were symmetric (**Supplementary Table 2**)
Genes (1990): ZNF658, CCNL1, UBE2G2, SUMO2, KPNA2, GPR4, CHMP1A, PPIP5K1, GATAD2B, ZNF331, PMPCB, MED13L, ZNF763, KCNC4, OTX2, RASA4B, ZNF20, INHBE, GNAQ, TRAF1, ETS2, SS18, MRGPRX1, MTHFD2L, CTXN3, POM121C, RBM26, ACTR1B, ASB15, TULP2, CRKL, LRRC37B, UBALD2, UBE2D3, NPIPA1, NDST2, CDKN2C, DAZAP1, SLFN14, PRSS1, MYL12B, KIF18B, TP63, IRF6, AP2A1, ITGB1, TUBA1C, THRAP3, SETD1A, TOP1MT, CEACAM5, HDAC2, ACVR2B, ATP2C1, H2AZ2, DNAJA1, TRIM49C, KRAS, GRSF1, HOXA11, PGAM1, B3GNT3, SEZ6L, ZNF582, KRT6A, ANKRD52, CDK12, SYT2, CELA1, GRAP, TENT4B, HSPA5, ZYG11B, MMP25, SHC1, CERS6, SENP2, CDK4, JUND, UBE2V2, MTMR3, ATXN2L, TNNT2, ZNF195, FLI1, PPP2R5E, CSH2, H2BC18, SIX4, BRD7, OR1J4, HNRNPU, DNAJC5G, TSC22D1, CST3, MDM2, ABCD4, HSP90B1, SLC16A3, CFD, FADS3, SMURF1, SYT6, SDF2, CENPB, GSDMA, AP1G2, GNG10, HNRNPH1, TPM2, CYP4F3, ONECUT2, TRAF3, CALM2, SGCE, CDC25A, RABL2B, MAPK1, OR4D2, ACAD9, YIPF7, EIF1, FOXN1, MTMR9, DHX36, OR4C46, CALB2, ZNF780B, CWC27, ESRP1, HLA-DRB5, PABPN1, AGPAT1, EGLN2, MYLK2, CCNE2, POLR2B, CYP4F2, CCDC74A, CRX, HNRNPAB, ANKRD28, GPR61, TSPAN1, RAB34, DDX59, STON1, CTNNB1, ARIH1, TAF5L, SACK1H, LMNA, KRTAP13-1, GNAI2, ELMO2, EXT1, ASF1A, YPEL4, PGP, KCTD9, PTBP3, ATP5MGL, TGIF2, PRKAR2A, RHOH, GJD3, MAP2K7, H3C8, CRTC2, SALL4, MYL12A, PTP4A3, SP8, AP1G1, AP1M1, CASP8, KPNA4, ZNF780A, HNRNPC, MC5R, RAD51B, ELMO3, KIR3DL2, EIF4G1, PEDS1-UBE2V1, CEBPD, CPEB4, ABHD17A, ANP32B, ZNF514, SHE, TMEM167A, UGT3A2, PARD6B, ARHGAP1, MAPK6, RND1, AKT3, CDK2, SIRT7, CREBBP, LDLR, GIGYF2, WSB2, ATP6V0D2, CTDSPL, KMT2C, PMM2, SIKE1, KLF6, TARBP2, ID3, KMT2A, CNN2, RAB11A, RASD2, KRTAP9-1, SLC4A7, DENND2C, HDAC4, RAPGEF2, IPO7, IRF2BP1, FUBP3, OR10Z1, SAFB2, GNAI3, RAPH1, PTGER3, PRAMEF14, ADAMTSL4, MEIS2, ESR1, ASF1B, ZNF721, B3GNT5, ATAD3B, LTB4R2, RBX1, H3C10, TPM3, TXNL4A, STT3A, AJUBA, DCUN1D3, PITPNM1, AARS2, PPP1R3G, ADCY7, INHBC, KAT5, FIZ1, NPC1, TGIF2-RAB5IF, DNAJB6, RCOR1, RPL22, NSFL1C, YAP1, FBN3, JUNB, FUT2, SH3GL3, NPIPA5, TRAF2, GATAD2A, RGPD3, SHC2, PILRA, GJD4, UQCRC1, SBNO2, OR8D1, H2AC21, KIFC2, ZNF317, SAMD4A, OR5H1, TBC1D3B, LRRC3, ENO1, HIF1A, LCN1, H2AX, AP1B1, SMAD6, GMEB1, JPH4, HNF4G, HDAC7, HNRNPA0, PCBP2, KLF16, DDX47, GIGYF1, ARRB2, MSI2, H2AC25, KRT2, NUBPL, PPIA, KRT32, FKBP4, ACTL6A, AVPR1A, TPM4, GABARAP, PIP5K1C, MAF, OR51I2, SCO1, LARP4B, TAS2R10, TNRC6A, CA5A, GABPA, GPX4, ARHGAP27, GATA6, SALL3, CCND2, ZNF716, CNIH1, EFR3B, GTF2H2C, PRAMEF10, ZNF699, NME3, SERINC1, H2AC20, WWTR1, SUMO4, SIK1, RPP25L, USP8, ISL1, ZNG1E, TEKT4, EIF4E, HOXD12, VEZF1, SIAH1, ARID3B, NOTCH1, STRN, HOXD11, SCRT1, TAOK1, HBB, DBP, GOT2, CARM1, ALG1, ACVR1C, LLGL1, HNRNPH3, KLHL21, ABHD12B, PLXNB2, DHX35, HOXD13, HCRTR1, DUSP4, BTF3, RASL12, WDR38, LILRB3, TEKT2, E2F1, SLC25A13, SLC15A4, ATP2B4, ZFP69B, RPL26, DCUN1D5, PRKCE, BRAF, TRAF4, OR5B3, KIF27, MYH9, BET1L, ABRAXAS1, LEFTY2, EML4, HNRNPUL2, TWF2, RDH5, THRA, SAMD4B, H3C11, APLNR, IKBKB, NEK7, UBALD1, GSK3A, ZNG1B, FAM25G, CIRBP, EIF4E2, PHOX2B, NLE1, CEBPE, POU3F1, RGPD6, TULP1, PRKRA, PTGER4, RARA, RHOB, AGO2, AFF4, MLLT6, MCM8, RAB14, GABPB1, ROCK2, MT2A, TRIM11, SLC25A22, CPSF7, STAT2, EMP2, JPH1, GSPT1, KCNJ9, SOX4, PPA1, SRC, TGIF1, MEX3B, LONP1, SLC25A24, PACS2, GOLGA6A, CYP2D6, AFG2B, RAB6A, CORO6, KIR3DL1, MIER3, TSLIG3B, OR2T4, SLC26A1, MFN2, RC3H1, DUSP8, H3C7, H2BC26, RBM4, EAF2, ATP5MG, SMARCA2, DLX3, RAB7A, CR1, CCL16, MCM4, WTIP, FITM1, SOD1, KCTD2, KATNA1, SYT7, H2BC5, SLC27A5, TSC22D2, OR5AU1, SYT1, PPP2R5B, SNRNP200, CREB1, B4GALT5, PCGF3, PAFAH1B3, TENT4A, POU5F1B, CDK5, ATP2B1, AHR, DUSP16, LPAR1, WDR5, MMP10, PSG8, ZFP90, IRF2BPL, HECTD2, TSHB, JAK1, FOXD3, MDM4, SKIC8, SIN3A, DDX42, MIF, EIF4A1, HNF4A, BRD9, CDKN2B, ITGA4, IGF2BP3, TOP1, ALX3, MYB, ZNF174, PSG6, DNAJA2, DCLK1, CSNK1D, TAF5, H1-4, TUBB8, SIGLEC14, ANKHD1-EIF4EBP3, FADS2, GPX5, CDK1, SLC27A2, HAPLN2, HOXC5, MYO15A, AKT1, PSPC1, SPRED1, VARS1, LRFN4, ARL1, NEK6, CKS2, MLLT1, RAB18, KMT2E, TSSK6, HSPA8, RABL2A, ARID3A, H2AC4, ARNT, MEX3C, TAS2R50, LETM2, KDELR2, KIR2DL3, GPR132, UBE2F, FEM1A, EGLN3, DYNC1LI1, HJV, ZNF816-ZNF321P, MAFK, MAGOH, ZNF611, YES1, UBQLN1, KCNA10, FBXW7, AGTR1, MAP2K3, RIMKLA, TGFBR1, SERPINC1, CD101, OR4E2, SAFB, MIER1, RHOG, KRT17, ARL2, MT1M, DUSP6, ATP1B2, ACVR1B, ZNF785, CHD8, IMPDH2, H3C13, TBX3, TARS2, PIP5K1A, ARL13B, ITGB5, CTSF, USP4, HOXC11, BIRC2, LMO4, PHGDH, CRYBB2, EXOSC4, ARHGAP9, BCAN, ERF, STAT3, C1QTNF3, TFAP2C, LETM1, SEZ6, NME4, POC1B, ZNF382, ABRAXAS2, SYT5, TUBB6, UBB, GGT1, MOB4, OR2T2, SERPINB6, SERINC4, TUBB, ZMYM2, ZEB1, RBM23, SULT1A4, BUB3, IREB2, TEF, KIF2A, CALCA, AGAP6, IRF2, FOXC2, HBM, PMF1, LRRC37A3, RPRD1A, NFIC, TMED7-TICAM2, LGALS7, PAFAH1B2, H2AJ, TUBA1B, PPIL2, MBD3, ZNF155, ARID4B, ABCB10, NCOR2, GGTLC1, GNAO1, PON2, TAS2R42, TUBB3, P2RY6, OR4N4, PSG11, UGT2B17, PTDSS2, ZNF202, GOLGA8N, SRSF2, KHDRBS1, FGFR2, GATA5, MLLT3, GZMH, MTMR6, RAPGEF6, LMOD3, USP38, CDK10, UGT3A1, GOLGA8O, BRD1, IRF2BP2, HSD3B1, ITPKA, DDX39A, ARL10, CBLN3, SRSF11, SIPA1L3, ZNF486, XKR7, PDXP, EDEM2, PDGFRB, RAB10, PIAS4, ECHDC2, CCL26, DNAJC7, ACOT1, PALM2AKAP2, MTRR, ZNF354A, EML3, HAPLN4, EIF4A3, EHMT2, FOXG1, PLXNA1, SPDYE4, ABHD12, MAP1LC3A, ING3, RARG, KRT72, RAB23, ARF6, BNC1, CRK, PCDH1, ATG4D, ANGPT2, NR2F2, RNF115, HSD3B7, MC1R, SRSF6, MBD2, SNRPA, GOLGA6L10, GPC2, LCE3C, H2AC18, HNRNPF, CCL5, UBC, JUP, BCL9L, CRYAB, SMR3A, HLA-DQB1, YIPF5, WSB1, EID2B, STEAP3, IPO8, SLC12A7, ZNF688, PPM1E, EP300, SREBF2, CNIH4, H2AC12, KCNJ12, SLC35G3, VARS2, GSTP1, ZNF383, BHLHE40, NUDC, CORO1A, OR5L2, ZFP36L2, RNF7, OCM, NTF3, H2BC3, SLC7A11, SLC25A25, PKNOX1, DUSP12, KCNK4, WBP1L, CDKN1C, OR10H1, PPL, ID1, OR7D4, IRF4, CTBP1, POC1A, MARK2, OR51E1, DDX41, PSME2, AP2A2, TUBA1A, SULT6B1, NEK9, DGKZ, DNM2, IRF8, HS6ST1, ZNF592, EPHA2, TBC1D3H, DHX15, VAPA, STK17A, CYP27B1, ITGA9, GOT1, PDGFRA, DOCK10, PPP6R3, FERMT1, RBM39, OR7A17, UBE2N, ZNF714, TMEM41A, RBM4B, H4C15, AKT2, DYNC1LI2, ADAM11, SRI, FOXL2, MRGPRG, AQP10, TUBA3E, IQGAP1, LONP2, ARPP19, OR10C1, SETD1B, SLC35A3, FRG2, ZBTB3, PDCL, DSTN, CSNK2A1, TP73, P2RX5, CCAR2, CDC37L1, RASA2, LMO2, KRT16, OBP2A, PPFIA1, E2F8, KDM2A, AP4S1, RRAS2, COX4I1, GFPT2, TOM1L2, CDH8, TRIB1, ZNF569, SHB, USP32, USP36, SLC35G6, USP15, UBE2V1, ZBTB7B, PRKACA, TOM1, CCL3L3, YWHAE, ETS1, EPN3, ING1, KDELR3, MAZ, HS3ST6, ADCY3, LTB4R, HAND2, LMNB1, CSNK2A2, BRD4, CMKLR1, OR13D1, KCND3, IGFBP7, PDCD6, SRMS, FEM1C, CA7, EPC1, RRAS, NRAS, EEF2, BHLHE41, HOXC4, RBM47, UBQLN4, NFKBIB, PPIE, RHOD, YWHAZ, CCNT1, KLF3, GDF7, ENO3, PIAS1, AP2S1, PCDHA4, LRFN3, NEK2, E2F3, JUN, UBE2E1, MYCN, NEDD8, KRT8, BNC2, PHOX2A, S100Z, ZMYM4, FGR, B4GALT3, TCF7, MYBL1, PIK3CD, L3MBTL3, KLF13, ACTG1, CAPN9, DCUN1D1, ZNF728, TEAD4, ARHGAP35, FUS, GNB1, H2BC15, IRS2, PPP2R5C, ATP6V1G1, ZFP36L1, HSPA6, ZC3H4, PHLDA3, MYL9, DHX40, CDK6, ZNF551, KRTAP10-8, CCNT2, HOXA13, YPEL1, GOLGA6B, PTCD1, LURAP1L, SCAF8, SRSF5, H2AC6, FCHO2, PCGF6, SYNCRIP, GJC1, RAB4A, TPSAB1, DERL2, PTPN1, TRIM41, FOXD4L1, AFF3, VPS4B, GMEB2, EID2, NKX2-1, CTAGE15, BCL2, GOLGA2, CAPN1, PARVG, CEP85L, KRTAP4-7, EPC2, TMED2, PAX8, HOXC13, TADA2A, PAFAH1B1, PRODH2, MAP2K2, DHX30, YWHAG, BMP8B, CTXN1, MAP2K1, PXN, ZNF333, DDX5, KRT28, ZEB2, EIF1B, H3C4, RUNX2, DUSP1, SMAD9, PUM2, NIPAL2, PAK6, ZNF689, GRB14, CABP4, OR10H5, NPM1, OR8A1, HOXB7, TM9SF3, SRSF3, ZNF268, RGPD4, ZFP82, PTBP1, CAPN5, IRS1, MYBPC1, PIK3CB, S100A11, RAB1B, CRTC3, CLDN3, BMP8A, ZNF675, PEDS1, NEDD9, RAB1A, DUSP10, ST20-MTHFS, OR4F5, BCL9, ZER1, SPDYE3, IRF1, MTHFD2, BCLAF1, CCAR1, KLHL12, ITPKC, FOXD4L6, ARID1A, TNR, SLC4A1, MAPK15, EPHA5, SLC39A6, CDH1, MTHFS, CBX1, AKIRIN2, ENSA, PACS1, MATN3, CBLN1, POTEF, ATP2A2, TUBD1, RPL17, DLAT, NACC1, SMARCD2, HNRNPA2B1, DDX19B, AHRR, CGB5, KLF5, DMRTA2, TSPAN14, NCOR1, LRRC37A2, POTEG, CLTB, NPIPB5, OR1J1, FOXC1, DHX16, TRIB2, CLDN9, GRB7, SATB2, SLC25A37, ING2, KRTAP10-9, H2AC7, SRSF7, ARF4, ARL8B, UGT2B28, LGALS7B, HSD11B2, HRAS, OR2M3, KRTAP10-1, PKN1, IQGAP3, TSSK4, DLG4, UBE2R2, RNF20, PDS5A, KAT2A, CCDC74B, OVOL2, SEPHS1, POM121, ARHGEF5, FOXE1, GTF2H2, RAB22A, OR4N2, SPDYE2B, MAGOHB, L3MBTL1, ZNF33B, FOXA1, SLC4A5, PPP1CA, CDKL2, CCNL2, ATG4B, SIK3, CDKL3, PPAN, MEX3A, SIGLEC6, ATP6V0A2, VPS37B, PCMTD1, KCNJ4, GSK3B, NBPF6, GNB2, PARD6G, RBMXL1, STRN3, ZNF629, RAB26, TUBB4A, KRTAP10-11, SOX17, MAP2K4, DIPK1A, OR1E2, HNRNPUL1, ACTA1, CARD11, DDX39B, IFITM2, MT1E, H1-2, NEDD4L, PKN2, HOXA5, KRTAP4-2, DDX28, CAPNS1, CARD10, MYO10, RBMS1, MMP17, BET1, EIF3CL, CDC25B, GTPBP10, PTDSS1, CHUK, PRAMEF6, ZNF492, UBE2M, TAOK2, GSTM3, SGCA, SLC38A1, YPEL3, CAPRIN2, GRB2, LRP8, PRP4K, RASA3, AQP7, E2F6, CSNK1A1, NUMBL, CDK13, SFPQ, RHOA, KCNC3, COQ10A, OR4M2, USP42, RC3H2, SNAI1, DERL1, STXBP3, IFITM3, RGMB, ZNF14, FLVCR2, CTDSPL2, LRRC3C, TSPYL1, SREK1, CBX3, RAB5C, FOXA2, HSP90AB1, ITGA3, TPSD1, ADAMTS7, CEP85, GPR137, HOXC10, HLA-C, SPRED2, H1-3, RBM12, VDAC1, CEACAM6, NFKBIE, BTG1, ARHGAP23, ZNF28, CALB1, ECHS1, PRR5-ARHGAP8, PTK2B, ACTL7B, RAB35, ARSG, KHSRP, IGF2BP1, RCOR2, HIPK1, SNRPN, PPIAL4G, POTEM, H4C5, GPX8, YWHAH, DUSP22, E2F7, AVPR1B, AKIRIN1, CPSF6, TGFB1I1, SERBP1, OR4D9, ERBB2, BTG2, RHOF, ATP5MF-PTCD1, OR4M1, NFIB, HS3ST3B1, FZR1, TBC1D3C, GATA2, MAML2, VPS37C, PTPRF, KRT10, LUC7L2, SLC7A8, ZNF479, RPP25, PABPN1L, DIAPH3, PRAMEF20, HSPA13, CHMP1B, ID4, ZNF480, F2R, WBP1, TBX4, SERPINA5, GPR137C, MYH10, DIPK1B, PNKD, CPEB3, PSME1, TRIM33, AGO1, HSPE1-MOB4, SPDYC, ABHD17C, PDHX, SLC20A2, SP1, DUSP5, PCBP1, OR4K13, RBM14, SLC15A3, MAP1LC3B, H4C9, KRTAP15-1, PTP4A2, LRP1B, SLC52A2, PCGF1, MTG2, RPL26L1, POR, AP2B1, PAK2, ZNF138, ADAMTS15, ANGPTL6, ZNF253, NUBP1, H2BC17, PTPN2, MYLK3, RAP2A, RGL2, AGAP9, PUM1, ITGAV, RAB6C, GATA3, CDH2, RPS27A, RBM12B, CUL1, KLHL40, CHD7, CTBP2, PCGF2, VCPKMT, DNM1, CKS1B, FOXF2, TOP3B, CYP2U1, MYBL2, ATXN2, FITM2, ARID4A, MATN1, TRIM64B, THAP4, DHX29, TFAP2A, TAS2R30, DHX9, TRPM7, ZNF273, SLC52A1, ZBTB24, SMARCD1, H3C15, ZNF281, TMEM41B, STON1-GTF2A1L, SHMT2, SLTM, CLDN4, KIF2C, RELB, RAB13, RANBP2, MAPK3, ZNF99, H4C3, ASCC3, NEK1, RAP1B, TSLIG3C, CALCB, LUC7L3, ANKRD18A, TUBE1, DDX46, ACTL7A, HNRNPL, CCS, CTSW, DHRS3, SREBF1, RPRD2, PPP6R2, CORO1C, STAT5A, PRDX2, RPL22L1, RHOQ, LIMS3, CLDN6, TUB, NPIPB6, MED13, RGL1, OR4A47, TRIM48, USP35, CLDN19, PPIH, KRT71, HNRNPCL1, OR2T3, ZNF117, PRODH, DMRTA1, ATP1B3, PCDHGC3, HLA-A, ANP32E, PPM1F, ATP6V0D1, CLTA, MATN4, SLC16A5, ATAD3A, CST6, PPFIA2, CELA2B, SLC39A10, RRAGD, MEIS1, KAT2B, DDX17, SOX2, HOXB9, FOXF1, H2AC8, CUL2, SPPL2C, CEBPB, CCND1, SPDYE1, GPR17, FOSL1, GCFC2, LURAP1, PPP2CA, EHMT1, USP19, TSPAN4, DLG5, GAB1, H4C12, SSBP3, HLA-B, EPAS1, GJA3, RAC1, COX4I2, HBS1L, LPA, SNRPB, SLC16A11, AURKB, STT3B, IGFBPL1, NR2C2, USP16, PRAMEF5, GMPPA, ZNF529, B3GNT6, SRSF10, GLI4, OR4F16, TUBB1, SSBP4, OR2T34, CXADR, HABP4, LCE3A, FAM86B2, KLK9, DUSP19, PF4, HNRNPK, CRYBB3, CYP11B1, OR2T11, CTAGE1, HNRNPD, HNRNPA1L2, STEAP2, MST1, B3GNT2, KIR2DL1, OR10AG1, GNG3, ATF1, CA9, RUVBL2, UBE3A, LEFTY1, DHRS4, PSIP1, PRKACB, SOX10, PTPRZ1, NDST1, UBE2T, DIRAS3, PARVA, CIAO2A, PILRB, HARS1, DNAJC5, ZNF302, CCL4L2, AP3S2, EGFR, NACC2, ETV3, EXOSC9, GPR62, LIMS1, SOX12, AQP3, RPL17-C18orf32, KPNA6, FOXD4, SULT1E1, EFR3A, SMARCA4, CBLN2, PRSS50, CRYZ, MFN1, NUDCD3, AHCY, UBE2D2, RAB21, NIPA2, VAPB, OTX1, VDAC2, RUNX1, H3-3A, PTP4A1, SOX9, KRTAP9-8, H3-5, VPS4A, YPEL5, KMT2D, HOXA10, PRSS48, CREB5, HSPB1, TFAP2B, CDK9, RRAD, HAGH, RDH10, CIAO2B, CLK3, KCTD5, AFG2A, FEM1B, TCIRG1, OR4Q3, VAT1, CDH5, PRKCI, FKBP6, SALL1, OR4K1, MAFF, SNRPF, ANGPT4, H3C1, HSPB6, OR4F21, GOLGA8K, ZNF284, RELA, CORO1B, ATP6V0A1, FUT1, PMM1, PPIL1, GSDMD, BRD2, YWHAB, ANKRD36, ANKRD17, DIAPH1, SPATA31A6, GMPPB, SPDYE2, ARID1B, MYT1, BCL2L1, DNAJB11, RAE1, SMAD7, SIN3B, SLC25A28, TUBG1, TTLL4, KLF17, CST2, H2BC12, TMED7, CYP4F11, RRAGC, DLG1, ZNF17, KRTAP9-3, CYRIA, RANBP9, KAT7, TWF1, AHCYL1, CERS2, SPATA31A7, TOR1AIP2, UBE2E3, CDC20, TBX2, GABPB2, TGFBR2, PMP22, CXCL6, RASA4, CLMP, P2RX3, GLI1, TARS1, NBPF11, KIF18A, PIK3CA, RAB5IF, UGT2B11, IGSF3, HNRNPR, EXT2, RASD1, SEC23A, AURKA, ARRDC4, GH2, FUBP1, GOLGA8M, DNM1L, IFITM1, SLC38A2, SATB1, TAP1, CCNB1, AGAP2, AARS1, PPP4C, FKBP3, HARS2, NUMB, OR5D14, SP2, EXTL3, CGB2, JMJD1C, SOX11, NR5A2, SDF2L1, TUBA3D, FOXN4, LSM6, SACK1D, DHX8, MT1G, BCAR1, EIF5AL1, LHX1, H2BC11, FLVCR1, NEUROD2, DENND2A, CDC37, H3C3, ADAM23, CABP2, CCNA2, KMT2B, TEAD3, KLF7, ROCK1, ZNF148, OR13F1, ZBTB18, ARF1, FPGT-TNNI3K, CTSD, GAS2L2, ZNF732, PIDD1, AP1M2, TNRC6B, HLA-E, H2AC14, MAPK7, CUL5, ZNF687, POTEH, ZNF181, CSH1, DNAJC3, MAP3K1, SPAST, KLF10, STXBP1, USP2, KAT6A, GLIS3, SEC23B, SCO2, EDEM1, DHX38, SLC16A1, SBNO1, MAFG, CXCL1, JAK3, BTN1A1, TRIM7, KDELR1, ACTR1A, PIK3R2, FMC1-LUC7L2, ARHGEF12, SLFN13, CDH26, SIRT6, CUL3, TM9SF4, FOSL2, NPC1L1, CNTNAP3B, GPX2, CASP2, PRRC2C, IGFBP3, COQ10B, HNRNPA1, BCL2L2, PMF1-BGLAP, TXNIP, ITGB3, ITGB7, PTGDR2, DAPK3, PPIP5K2, PAX3, SOX15, SIK2, EGLN1, H2BC14, OVOL1, ITGA6, PPP1CB, YTHDC2, HGF, HOXC12, PSG9, TOR1AIP1, SLC7A10, PAXBP1, NME6, NBPF15, TNNT1, TCF7L1, SIGLEC11, FGFR1OP2, RAF1, HAND1, RASSF8, CFL1, HNRNPA3, IGFBP1, WNK1, PRDX1, CTDSP2, SMAD4, TBC1D10B, PSME3, GGTLC2, AGAP5, H2AC11, ZNF679, CYRIB, ONECUT3, EIF5A, ARRB1, SIAH2, SP3, ZNF587B, RAC3, MYC, TBC1D10A, PCMTD2, BTF3L4, OR4D6, TEAD1, HLA-G, CCNE1, RBM27, TUBB4B, LPAR2, REM2, SSH2, ZNF91, ALDOC, SLC7A5, ADAMTS1, PAK4, CEACAM16, CHD4, TBC1D3, PRAMEF17, FIGNL1, DHX33, ARSA, SLC12A6, ATF7, H3C2, SHMT1, ARHGAP5, NIPAL4, MRGPRE, HOXA7, FTMT, CDKN2A, TRAF6, ERBB3, TRPM1, SUN5, AP2M1, PDS5B, TOP3A, CHD9, CLDN7, RXRA, DNAJB1, SERINC3, HNF1B, DDX19A, KLHL35, EXOSC6, ABL1, SENP1, H3-3B, GSTM1, CDC42, FGFR1, ACTB, ZNF468, PGA3, SERPINA10, UBE2L3, RANBP10, FTH1, KAT8, ZNF446, CDH24, PGAM2, HS6ST3, NFKB2, PHLDA2, MARK3, SYNJ2, SMURF2, CLK2, ELL, FRG2C, SNRNP40, EPN2, CRYBA1, ZNF747, TXNL4B, ZNF729, PIK3R1, SRSF9, POGZ, SOX7, PPP1R12A, TMEM167B, RNF40, SOX8, HDAC1, OR4C6, NKX2-5, UBE2G1, FAM25A, PPIL4, IRF9, SEPTIN9, TSPAN17, DDTL, RBL1, DGKD, FCHO1, P2RY2, CDK11A, LGALS9B, TM9SF2, POU2F1, E2F4, H4C2, SCAF4, H3C12, PEF1, NKX2-8, MAP2K5, LARP4, FGFR4, NME5, ADAMTS10, SLC25A18, DLX6, ATP6V1G3, H2BC21, ZNF669, RIMKLB, FAM86B1, RGPD2, EWSR1, CCND3, BMPR1A, SETD5, ARIH2, LGALS9C, EAF1, AP3S1, PPWD1, ZBTB7A, AGPAT2, ARRDC3, TCF7L2, ACOT4, DSC2, PATZ1, NBPF3, SH3GL1, GOLGA8R, PPP1CC, SEPHS2, GPC1, NOTCH2, PRKAR1A, TSPYL5, F2RL3, RAP2B, TBC1D3F, PPFIA4, KEAP1, SNRPB2, DLX5, RASSF7, BRPF1, POLR3B, MYT1L, CEBPA, LLGL2, NR1H2, PON1, HOXA4, H2AZ1, ANP32D, HDAC3, PSG2, PTK2, GFPT1, AP1S1, NFKBIA, XKR4, POTEC, YWHAQ, ABCD3, ALDOA, SLC35A1, IMPDH1, DOCK7, EFTUD2, PPAN-P2RY11, SNAI2, NFE2L1, HOXA9, MEX3D, TICAM2, EEF1AKMT3, SP5, GOPC, ZNF696, HOXB13, PPA2, SP9, PTPRG, GOLGA6L1, RPRD1B, FERMT2, SLC20A1, OCM2, SRSF1, GNG5, RUVBL1, PPP6R1, EIF3C, FLT3, GAB2, PTK6
